Paper: PMC8118505
Gene lists read by software from the paper's tables and supplementary files (Rummagene). Names were converted to human gene symbols, whatever the organism studied; row order is not kept.

Column: IPHB_59_1920621.nxml--Primer_name
Caption: and annealing at 45 °C for 20 s. The primer sequences are shown in **Table 1**  The primer sequences for RT-qPCRCASP3Downstream primVEGFAeNOSACEALBβ-Actin
Genes (5): ACE ALB CASP3 NOS3 VEGFA
